Paper: PMC7107014
Source: Rummagene, which extracts columns of genes from supplementary tables. Genes are given as human symbols even where the study used another organism, and not in the table's order.

Column: Table_1.xls-Sheet1-Unnamed_3
Caption: targets related to them were finally obtained. The details are described in Additional file: **Supplementary Table S1**  Click here for additional data file
Genes (183): ACE2, ACHE, ADRA1A, ADRA1B, ADRA1D, ADRB2, AGTR1, AHR, AHSA1, AKR1B1, AKT1, ALDH2, APOA1, APOB, AR, ATM, ATP5F1B, B4GALT4, BAP1, BARD1, BAX, BCL2, BIRC5, BTK, BUB1, CASP3, CASP8, CASP9, CAT, CAV1, CCL2, CCNA2, CCNB1, CCNB1IP1, CD5L, CDC20, CDC25C, CDC37, CDKN1A, CDKN1B, CDKN2AIP, CFTR, CHEK1, CHEK2, CHRM1, CHRM2, CHRM3, CHRM4, CHRNA2, CPT1A, CRYAB, CXCL8, CYP21A2, CYP24A1, CYP3A4, DCT, DUOX2, ECE1, EGFR, EIF6, EP300, ERBB2, ESR1, ESR2, F2R, F7, FAS, FCER2, FN1, FOS, GABBR1, GABRA1, GADD45A, GCKR, GFAP, GH1, GHR, GLB1, GPT, GRIA2, GSK3B, GSTP1, HDAC6, HIF1A, HMGCR, HSD3B1, HSD3B2, HTR3A, ICAM1, IFNA13, IFNB1, IGF1R, IL1B, IL4, IL6, INS, ITGB5, JAK3, JUN, KCNH2, KCNJ11, KDR, KLK3, LDLR, LEPR, LTA4H, MAOA, MAOB, MAP2, MAP2K5, MAPK1, MAPK12, MAPK14, MAPK3, MAPK9, MDC1, MDM2, MMP2, MMP9, MSLN, MT-ND6, MT2A, MTTP, NCF1, NCOA1, NCOA2, NCOR1, NFKBIA, NOS2, NOS3, OPRM1, P4HB, PBK, PCOLCE, PDGFA, PGR, PKIA, PLAT, PLIN2, PLK1, PLK2, PON1, PPARA, PPARG, PPARGC1B, PRKCA, PRSS1, PTGER2, PTGFR, PTGS1, PTGS2, RAD51, RAF1, RASGRF2, RBM45, RELA, RHOA, RXRA, SAFB, SCN5A, SELE, SELP, SLC6A3, SLC6A4, SOD1, SOD2, STAT1, STAT3, SULT1E1, SYK, TEP1, TFF1, TGFB1I1, TIMP1, TIMP2, TNFSF15, TP63, TRPM2, TYR, TYRP1, UGT1A1, VCAM1, VEGFA

Column: Table_4.xls-Sheet1-Unnamed_3; Table_3.xls-Sheet1-Unnamed_0
Caption: 2019. Detailed information about the active compounds and genes are described in Additional file: **Supplementary Table S4**  Click here for additional data file
Genes (140): ACE2, ACHE, ADRA1A, ADRA1B, ADRA1D, ADRB2, AGTR1, AHR, AKR1B1, AKT1, ALDH2, APOA1, APOB, AR, ATM, ATP5F1B, BAX, BCL2, BIRC5, BTK, CASP3, CASP8, CASP9, CAT, CAV1, CCL2, CCNA2, CDKN1A, CDKN1B, CFTR, CHEK2, CHRM1, CHRM2, CHRM3, CHRNA2, CPT1A, CXCL8, CYP21A2, CYP24A1, CYP3A4, ECE1, EGFR, EP300, ERBB2, ESR1, ESR2, F2R, F7, FAS, FN1, FOS, GCKR, GFAP, GH1, GHR, GLB1, GPT, GSK3B, GSTP1, HIF1A, HMGCR, HSD3B1, HSD3B2, HTR3A, ICAM1, IGF1R, IL1B, IL4, IL6, INS, JAK3, JUN, KCNH2, KCNJ11, KDR, KLK3, LDLR, LEPR, LTA4H, MAOA, MAOB, MAP2, MAP2K5, MAPK1, MAPK14, MAPK3, MAPK9, MDM2, MMP2, MMP9, MT2A, MTTP, NCF1, NCOA1, NCOA2, NCOR1, NFKBIA, NOS2, NOS3, OPRM1, P4HB, PDGFA, PGR, PKIA, PLAT, PLIN2, PON1, PPARA, PPARG, PPARGC1B, PRKCA, PTGER2, PTGFR, PTGS1, PTGS2, RAD51, RAF1, RASGRF2, RELA, RHOA, RXRA, SCN5A, SELE, SELP, SLC6A3, SLC6A4, SOD1, SOD2, STAT1, STAT3, SYK, TFF1, TIMP1, TIMP2, TNFSF15, TP63, TYR, UGT1A1, VCAM1, VEGFA

Column: Table_5.xls-Sheet1-node1
Caption: from protein homology. The details of the PPI network are described in Additional file: **Supplementary Table S5**  Click here for additional data file
Genes (131): ACE2, ACHE, ADRA1A, ADRA1B, ADRA1D, ADRB2, AGTR1, AHR, AKR1B1, AKT1, ALDH2, APOA1, APOB, AR, ATM, ATP5F1B, BAX, BCL2, BIRC5, BTK, CASP3, CASP8, CASP9, CAT, CAV1, CCL2, CCNA2, CDKN1A, CDKN1B, CHEK2, CHRM1, CHRM2, CHRNA2, CPT1A, CXCL8, CYP21A2, CYP3A4, ECE1, EGFR, EP300, ERBB2, ESR1, ESR2, F2R, F7, FAS, FN1, FOS, GCKR, GFAP, GH1, GHR, GLB1, GPT, GSK3B, GSTP1, HIF1A, HMGCR, HSD3B1, HSD3B2, HTR3A, ICAM1, IGF1R, IL1B, IL4, IL6, INS, JAK3, JUN, KCNH2, KCNJ11, KDR, KLK3, LDLR, LEPR, MAOA, MAOB, MAP2, MAPK1, MAPK14, MAPK3, MAPK9, MDM2, MMP2, MMP9, MT2A, MTTP, NCF1, NCOA1, NCOA2, NCOR1, NFKBIA, NOS2, NOS3, OPRM1, P4HB, PDGFA, PGR, PKIA, PLAT, PLIN2, PPARA, PPARG, PPARGC1B, PRKCA, PTGFR, PTGS1, PTGS2, RAD51, RAF1, RASGRF2, RELA, RHOA, RXRA, SCN5A, SELE, SELP, SOD1, SOD2, STAT1, STAT3, SYK, TFF1, TIMP1, TIMP2, TNFSF15, TP63, TYR, UGT1A1, VCAM1, VEGFA

Column: Table_5.xls-Sheet1-node2
Caption: from protein homology. The details of the PPI network are described in Additional file: **Supplementary Table S5**  Click here for additional data file
Genes (133): ACE2, ACHE, ADRA1A, ADRA1B, ADRA1D, ADRB2, AGTR1, AHR, AKR1B1, AKT1, ALDH2, APOA1, APOB, AR, ATM, ATP5F1B, BAX, BCL2, BIRC5, CASP3, CASP8, CASP9, CAT, CAV1, CCL2, CCNA2, CDKN1A, CDKN1B, CFTR, CHEK2, CHRM1, CHRM2, CHRM3, CHRNA2, CPT1A, CXCL8, CYP21A2, CYP24A1, CYP3A4, ECE1, EGFR, EP300, ERBB2, ESR1, ESR2, F2R, F7, FAS, FN1, FOS, GCKR, GFAP, GH1, GPT, GSK3B, GSTP1, HIF1A, HMGCR, HSD3B1, HTR3A, ICAM1, IGF1R, IL1B, IL4, IL6, INS, JAK3, JUN, KCNH2, KCNJ11, KDR, KLK3, LDLR, LEPR, LTA4H, MAOA, MAOB, MAP2, MAP2K5, MAPK1, MAPK14, MAPK3, MAPK9, MDM2, MMP2, MMP9, MT2A, MTTP, NCF1, NCOA1, NCOA2, NCOR1, NFKBIA, NOS2, NOS3, OPRM1, P4HB, PDGFA, PGR, PLAT, PLIN2, PON1, PPARA, PPARG, PPARGC1B, PRKCA, PTGER2, PTGFR, PTGS1, PTGS2, RAD51, RAF1, RASGRF2, RELA, RHOA, RXRA, SELE, SELP, SLC6A3, SLC6A4, SOD1, SOD2, STAT1, STAT3, SYK, TFF1, TIMP1, TIMP2, TNFSF15, TP63, TYR, UGT1A1, VCAM1
